Paper: PMC12459836
Source: Rummagene, which extracts columns of genes from supplementary tables. Genes are given as human symbols even where the study used another organism, and not in the table's order.

Column: pone.0331649.s002.xlsx-Grewia_villosa_compound_targets-MMP2
Genes (415): SCN5A, SLC6A4, AHR, TNNI3K, MDM2, SHBG, ATG4B, CHRM4, HRH4, SLC9A1, S1PR3, MC4R, AURKC, HSD17B3, CCR8, SIGMAR1, RAD52, TLR2, CSNK2A3, KDR, GPBAR1, NOS3, CRHR1, AVPR1A, HDAC7, HPGD, KCNA5, GNAO1, GPER1, LGALS3, FPR1, ADRB3, SLC1A2, CHRM1, HCRTR1, PTGS2, CPT1B, GUSB, PTPN2, SLC6A3, PTGER1, PLA2G5, SOAT2, KLF5, POLB, NTF3, PPARA, RORC, LTA4H, ESR1, TRPV1, NPY2R, PIK3CG, CCR2, TACR3, CYP19A1, AHCY, MCHR1, P2RX3, GPR55, CTSL, CFTR, CDK1, LPAR3, HTR6, PSMB1, TYMS, OXTR, CHRNB1, XDH, GRIA2, CYP1A2, NPY5R, CTSD, ASAH1, CHRM5, ADRA2C, SLC1A1, NLK, NR4A2, HAX1, ST14, GSTP1, PDGFRB, RORA, PPARD, CBX4, KCNK2, NFKB1, CA2, VEGFC, WDR5, SLC9A3, RXFP1, RET, HCRTR2, CTSG, TLR4, SQLE, CEL, AKR1C3, AVPR1B, BRDT, STAT5B, SIRT2, TRPM8, ESR2, IKBKB, CHRM3, NR3C1, PRMT1, ABCC11, CASP8, SLC2A1, CES1, GRIN1, CDC25C, DUSP29, PTGER4, MAP2, MME, CHKA, HDAC8, HPSE, PRKCA, IGF1R, SLC22A2, SERPINE1, LDHA, CASP3, PLAU, SPHK1, PIK3CD, P2RX7, OGG1, SRC, PDGFRA, CTSK, LPAR2, CDK5, ADORA1, KEAP1, GLS, TRPA1, JUN, CYP2A6, PIK3R2, TDP2, PANK3, ADAM17, HDAC1, PHLPP2, ICMT, HSP90AB1, PPIA, AURKB, CES2, ACACA, MTOR, KCNK1, ALOX5AP, HDAC10, DPP8, DPP7, TYR, EZH2, SLC6A5, CFD, AGTR1, PIK3R1, CAMK2D, PSMB9, SAE1, DNM1, GLRA1, SCN2A, TGFBR2, HDAC4, IDH1, PIN1, PRKCD, PTGER2, THRA, RIPK1, CYSLTR1, MYLK, CDK4, ADORA2A, FCGRT, METAP2, SHH, ABCC1, GGPS1, GABRR2, PIK3CB, BRS3, PPP1CA, TGFBR1, APP, CASP7, S1PR2, HTR7, PTGER3, TYMP, STAT5A, RPS6KB1, ERAP1, MMP9, ERBB2, TNKS, ALOX15, TSHR, HSD17B1, RPS6KA3, NAAA, EGFR, DPP9, SCN3A, P2RY12, DUSP3, CA3, MDH2, GABRB3, PLA2G2A, NOS2, METAP1, ADRA2B, TBXA2R, GBA3, GBA1, MEN1, TEK, CXCR3, TSPO, ADRA2A, SSTR4, KLK2, STS, ABL1, PLA2G4A, BBS4, MMP14, KIF11, PDE10A, KLK7, GABRA2, CLK4, SIRT3, FGFR1, PTPN1, LNPEP, PRCP, NTRK1, CD38, S1PR4, PLK2, MAPK14, LYPLA2, CTSB, CACNA1B, AR, GRIN2B, MKNK2, DCUN1D1, ESRRA, HTR2A, MAPT, GPR18, ALDH1A1, PTGES, PLEC, TTR, SCN9A, NQO2, CASP6, WNT3, ACACB, ALOX12, NFE2L2, SCD5, SMO, MCL1, CINP, KLK5, DUT, SYK, CA1, DCTPP1, NDUFV1, PTPN11, FGFR2, F2R, FABP3, NOXA1, ADCY10, CDK7, PLAT, TACR2, MDM4, PARP1, FDPS, MAOA, THRB, FLT3, NR5A1, LAP3, NR3C2, MAPK10, EPHX2, STAT3, TLR9, P2RX4, CERT1, YES1, AURKA, AKT1, KDM1A, PAK1, PTGS1, CHRNB4, LCK, GPR119, NR4A1, CNR2, HTR2B, AVPR2, SLC25A38, TOP2A, SNCA, CAPN1, IDO1, RORB, GSTM2, PGGT1B, NR2E3, LYPLA1, CDC25A, SLC1A7, NAMPT, ULK1, TLR5, CAMKK2, MIF, HIPK1, BRAF, FPR2, CNR1, ALOX5, KCNA1, ESRRB, ITGAE, ACHE, F13A1, UQCRB, POLA1, GABRA1, PLD1, SORT1, NAALAD2, CA4, EGLN3, DHFR, OPRM1, LTB4R, PDE11A, ALOX12B, PDPK1, PDE4B, NOS1, PIM1, CHRNA4, CDK2, TLR8, BCHE, TRIM24, MMP3, MAPK8, CCR5, NR1I2, GHSR, ADAM10, NNMT, ERAP2, C5AR1, PRKACA, SLC6A2, ADA, CHRM2, TERT, SMPDL3B, ANPEP, PDE6D, VDR, GSK3B, MMP7, CYP3A4, ALPL, TNKS2, CSF1R, MAPK1, HSD11B1, KIT, MGLL, S1PR5, SLC47A1, ADORA3, TFPI, STING1, DHODH, HTR2C, TOP1, QRFP, EPHX1, TAAR1, PRKCB
